Paper: PMC13627302
Source: Rummagene, which extracts columns of genes from supplementary tables. Genes are given as human symbols even where the study used another organism, and not in the table's order.

Column: v1.xml-Table_3-Gene
Genes (17): AQP9 HLA-DQA2 HSPA5 INHBB LBP MGAM NUDCD1 PLA2G2A PLPPR4 POSTN S100A8 SERPINE1 SLC19A2 SPP1 STON1-GTF2A1L STS UTY

Column: Table1.xlsx-Table_S3-Table_S3_Genes_on_Targeted_Immunology_Panel_Nanostring_nCounter
Genes (577): ABCB1 ABCF1 ABL1 ACKR4 ADA ADGRE5 AHR AICDA AIRE ALAS1 APP ARG1 ARG2 ARHGDIB ATG10 ATG12 ATG16L1 ATG5 ATG7 ATM B2M B3GAT1 BATF BATF3 BAX BCAP31 BCL10 BCL2 BCL2L11 BCL3 BCL6 BID BLNK BST1 BST2 BTK BTLA C1QA C1QB C1QBP C1R C1S C2 C3 C4BPA C5 C6 C7 C8A C8B C8G C9 CAMP CARD9 CASP1 CASP10 CASP2 CASP3 CASP8 CCL11 CCL13 CCL15 CCL16 CCL18 CCL19 CCL2 CCL20 CCL22 CCL23 CCL24 CCL26 CCL3 CCL4 CCL5 CCL7 CCL8 CCND3 CCR1 CCR10 CCR2 CCR5 CCR6 CCR7 CCR8 CCRL2 CD14 CD160 CD163 CD164 CD19 CD1A CD1D CD2 CD209 CD22 CD24 CD244 CD247 CD27 CD274 CD276 CD28 CD34 CD36 CD3D CD3E CD4 CD40 CD40LG CD44 CD46 CD48 CD5 CD53 CD55 CD58 CD59 CD6 CD7 CD70 CD74 CD79A CD79B CD80 CD81 CD82 CD83 CD86 CD8A CD8B CD9 CD96 CD99 CDH5 CDKN1A CEACAM1 CEACAM6 CEACAM8 CEBPB CFB CFD CFH CFI CFP CHUK CIITA CISH CLEC4A CLEC4E CLEC5A CLEC6A CLEC7A CLU CMKLR1 CR1 CR2 CRADD CSF1 CSF1R CSF2 CSF2RB CSF3R CTLA4 CTNNB1 CTSC CTSG CTSS CUL9 CX3CL1 CX3CR1 CXCL1 CXCL10 CXCL11 CXCL12 CXCL13 CXCL2 CXCL8 CXCL9 CXCR1 CXCR2 CXCR3 CXCR4 CXCR6 CYBB DEFB1 DEFB103A DEFB103B DEFB4A DPP4 DUSP4 EBI3 EDNRB EEF1G EGR1 EGR2 ELP1 ENTPD1 EOMES ETS1 FADD FAS FCAR FCER1A FCER1G FCGR2A FCGR2B FCGRT FKBP5 FN1 FOXP3 FYN G6PD GAPDH GATA3 GBP1 GBP5 GFI1 GNLY GP1BB GPI GPR183 GUSB GZMA GZMB GZMK HAMP HAVCR2 HFE HLA-A HLA-B HLA-C HLA-DMA HLA-DMB HLA-DOB HLA-DPA1 HLA-DPB1 HLA-DQA1 HLA-DQB1 HLA-DRA HLA-DRB1 HLA-DRB3 HPRT1 HRAS ICAM1 ICAM2 ICAM3 ICAM4 ICAM5 ICOS ICOSLG IDO1 IFI16 IFI35 IFIH1 IFIT2 IFITM1 IFNA2 IFNAR1 IFNAR2 IFNB1 IFNG IFNGR1 IFNL1 IFNL2 IGF2R IKBKB IKBKE IKBKG IKZF1 IKZF2 IKZF3 IL10 IL10RA IL11RA IL12A IL12B IL12RB1 IL13 IL13RA1 IL15 IL16 IL17A IL17B IL17F IL18 IL18R1 IL18RAP IL19 IL1A IL1B IL1R1 IL1R2 IL1RAP IL1RN IL2 IL20 IL21 IL21R IL22 IL22RA2 IL23A IL23R IL26 IL27 IL2RA IL2RB IL2RG IL3 IL32 IL33R IL36R IL4 IL4R IL5 IL6 IL6R IL6ST IL7 IL7R IL9 ILF3 IRAK1 IRAK2 IRAK3 IRAK4 IRF1 IRF3 IRF4 IRF5 IRF7 IRF8 IRGM ITGA2B ITGA4 ITGA5 ITGA6 ITGAE ITGAL ITGAM ITGAX ITGB1 ITGB2 ITLN1 ITLN2 JAK1 JAK2 JAK3 KCNJ2 KIR3DL1 KIR3DL2 KIR3DL3 KIT KLRB1 KLRC1 KLRC2 KLRC3 KLRC4 KLRD1 KLRF1 KLRF2 KLRG1 KLRG2 KLRK1 LAG3 LAIR1 LAMP3 LCK LCP2 LEF1 LGALS3 LIF LILRA1 LILRA2 LILRA3 LILRA4 LILRA5 LILRA6 LILRB1 LILRB2 LILRB3 LILRB4 LILRB5 LITAF LTA LTB4R LTB4R2 LTBR LTF LY96 MAF MALT1 MAP4K1 MAP4K2 MAP4K4 MAPK1 MAPK11 MAPK14 MAPKAPK2 MARCO MASP1 MASP2 MBL2 MBP MCL1 MIF MME MR1 MRC1 MS4A1 MSR1 MUC1 MX1 MYD88 NCAM1 NCF4 NCR1 NFATC1 NFATC2 NFATC3 NFIL3 NFKB1 NFKB2 NFKBIA NFKBIZ NLRP3 NOD1 NOD2 NOS2 NOTCH1 NOTCH2 NT5E OAZ1 PAX5 PDCD1 PDCD1LG2 PDCD2 PDGFB PDGFRB PECAM1 PIGR PLA2G2A PLA2G2E PLAAT4 PLAU PLAUR PML POLR1B POLR1G POLR2A POU2F2 PPARG PPBP PPIA PRDM1 PRF1 PRKCD PSMB10 PSMB5 PSMB7 PSMB8 PSMB9 PSMC2 PSMD7 PTAFR PTGER4 PTGS2 PTK2 PTPN2 PTPN22 PTPN6 PTPRC PYCARD RAF1 RAG1 RAG2 RELA RELB RORC RPL19 RTRAF RUNX1 S100A8 S100A9 S1PR1 SDHA SELE SELL SELPLG SERPING1 SH2D1A SIGIRR SKI SLAMF1 SLAMF6 SLAMF7 SLC2A1 SMAD3 SMAD5 SOCS1 SOCS3 SPP1 SRC STAT1 STAT2 STAT3 STAT4 STAT5A STAT5B STAT6 STING1 SYK TAGAP TAL1 TAP1 TAP2 TAPBP TBK1 TBP TBX21 TCF4 TCF7 TFRC TGFB1 TGFBI TGFBR1 TGFBR2 THY1 TICAM1 TIGIT TIRAP TLR1 TLR2 TLR3 TLR4 TLR5 TLR7 TLR8 TLR9 TNF TNFAIP3 TNFAIP6 TNFRSF10C TNFRSF11A TNFRSF13B TNFRSF13C TNFRSF14 TNFRSF17 TNFRSF1B TNFRSF4 TNFRSF8 TNFRSF9 TNFSF10 TNFSF11 TNFSF12 TNFSF13B TNFSF15 TNFSF4 TNFSF8 TOLLIP TP53 TRAF1 TRAF2 TRAF3 TRAF4 TRAF5 TRAF6 TUBB TYK2 UBE2L3 VCAM1 VTN XBP1 XCL1 XCR1 ZAP70 ZBTB16 ZEB1

Column: Table1.xlsx-Table_S4-Table_S4_Select_gene_association_in_DLBCL_n_5_vs_Sentinel_controls_n_7_previously_identified_in_DLBCL_literature
Genes (22): CDC25A CDC25C CDK1 COL9A2 CXCL10 CXCL12 CXCL9 FANCA FANCI IL12RB2 IL17RB IL1R2 IL21R IL4I1 IL4R IL7R ILDR2 MCM2 MCM3 MCM4 RAD51 RFC3

Column: Table1.xlsx-Table_S5-Table_S5_Differentially_expressed_genes_in_iMCD-TAFRO_LN_vs_Sentinel_control_LN_discovery_cohort_adj_P_0_05_log2FC_1
Genes (283): ADAM12 ADAMDEC1 ADAMTS1 ADAMTS15 ADAMTS2 ADAMTS3 ADAMTS9 ADCY1 ADGRF5 ADIPOQ ADRA2A ALPL ANKRD30BL ANKRD50 AQP1 AQP9 ARHGAP6 ATF3 ATG9A ATP1A2 ATP1B3 BCL6B BGN C11orf96 C3 C4B CACHD1 CALCRL CASKIN2 CCDC102B CCDC141 CCDC3 CCN2 CD59 CD93 CDC25A CDC42BPA CDC42BPG CDH5 CDK1 CEBPB CEBPD CEL CFAP91 CFH CFI CHI3L1 CHST3 CLEC14A CLIC4 CLU CNN3 COL12A1 COL15A1 COL21A1 COL4A1 COL4A2 COL5A2 CPEB4 CPXM1 CPXM2 CRISPLD2 CTRC CUZD1 CYYR1 DDAH1 DDTL DEGS2 DIO2 DLC1 DLG2 DLGAP5 DLL4 DOCK1 DOCK4 DPT DYRK3 DYSF EDN1 EGFLAM EIF1AY ELL2 ELOVL6 EMCN EMP1 ENC1 EPAS1 EPHB2 EPHB3 ERRFI1 ESAM FABP4 FAM216B FBLIM1 FBN1 FGR FHL5 FLT1 FN1 FOSL2 FRMD3 FSTL1 G0S2 GAS1 GASK1B GDF7 GJA4 GJA5 GPAM GPD1 GPR4 GRAP GUCY1A2 HAS2 HBB HBEGF HSPB7 HSPG2 IER3 IFITM1 IGFBP4 IGFBP7 IL1R1 IL6 INHBB ITGAV ITGB3 JADE3 KAZN KCNQ1 KCNT2 KIRREL1 KLK1 LAPTM4B LBP LDLRAD3 LEP LOX LOXHD1 LOXL1 LPAR1 LPCAT2 LRCH2 LRRC59 LRRC70 LUM MAGI1 MANF MAP1B MCL1 MCTP1 MGAM MID1 MMD MMP19 MROH7 MSMO1 MYC MYCT1 MYO1B NAMPT NECTIN2 NEURL1B NFASC NFIL3 NGFR NID1 NNMT NOG NOSTRIN NRXN1 NUAK1 OLFM1 OLFML2B OSMR PAPSS2 PCDH1 PCDH17 PDE1A PDGFRB PDIA4 PDLIM3 PGF PHLDA1 PIM1 PLA2G2A PLAG1 PLD4 PLEKHG4B PLIN1 PLIN4 PLPP1 PLPPR4 POSTN PRDM1 PRDX4 PRRG1 PRSS1 PRSS2 PSAT1 PTGER2 PTGES3L PTGS2 PTPRT PTPRZ1 PYCR1 RAPH1 RCAN1 RDH10 RELL1 RHOJ RND3 RNF144B RPL26L1 RRM2 S100A8 S100A9 SCN8A SEC61A1 SELE SELP SERPINE1 SERPINF2 SERPING1 SERPINH1 SH3BP4 SHISAL1 SLC22A3 SLC44A3 SLC5A10 SLC7A2 SLCO2A1 SMAD6 SMOC2 SOCS3 SOD2 SOX17 SPARC SPARCL1 SPP1 SPRY1 SPRY4 STC1 STEAP4 STOM STOML2 TBC1D16 TBX2 TCIM TEK TENT5C TEX9 TGM2 THBD THBS1 THSD7A THY1 TIMP1 TLR8 TM4SF1 TM6SF1 TMEM200A TMEM74B TMTC1 TNC TPX2 TRAM2 TREML1 TRIB1 TTC23 TXNDC11 UTY VCAN VEGFA VEGFC VMP1 VWF XBP1 YAP1 YBX3 ZFAND5 ZNF385D ZNF462

Column: Table1.xlsx-Table_S11-Table_S11_Shared_upregulated_genes_across_all_iMCD_subtypes_in_targeted_nanostring_panel_log2FC_1_adj_P_0_05
Genes (28): C3 C8B CEACAM6 CFH CLU DEFB1 DEFB103B DEFB4A IL13 IL22 IL26 IRF4 LILRA3 LILRA6 MASP1 MASP2 MBL2 MUC1 PIGR PRDM1 RAG1 RAG2 SELE SPP1 THY1 TNFAIP6 VTN XBP1

Column: Table1.xlsx-Table_S12-Table_S12_Unique_upregulated_genes_in_iMCD_clinical_subtypes_in_Nanostring_targeted_panel_log2FC_1_adj_P_0_05
Genes (54): ARG1 BCL2L11 C4BPA C6 C9 CCL11 CCL15 CCL20 CCL23 CCR10 CD276 CEACAM8 CISH CLEC4E CLEC6A CLEC7A CX3CR1 CXCL8 CXCR1 CXCR2 DEFB103A FN1 IFNA2 IFNAR2 IFNL1 IFNL2 IL12A IL18RAP IL19 IL1RN IL20 IL33R IL6 IL7 IL9 ITGA2B ITLN2 KCNJ2 KLRG2 LILRA1 LILRA5 LILRB3 MAPKAPK2 MSR1 NFIL3 PLA2G2A PPBP S100A8 S100A9 SOCS3 TAL1 TLR8 TNFRSF10C XCL1

Column: Table1.xlsx-Table_S13-Table_S13_Unique_downregulated_genes_in_iMCD_clinical_subtypes_in_targeted_Nanotring_panel_log2FC_-1_adj_P_0_05
Genes (43): B2M C1S CCL22 CCND3 CCR8 CD2 CD3D CD4 CD48 CD5 CD6 CD83 CFD CIITA CSF1 CTSS CXCL12 CXCL2 ETS1 HLA-DPA1 HLA-DPB1 HLA-DQA1 HLA-DQB1 HLA-DRA IFNGR1 IL16 IL2RG IL7R ITGB1 ITGB2 KLRB1 LAMP3 LCP2 LEF1 LILRB5 MALT1 MARCO MRC1 MS4A1 TIGIT TRAF1 UBE2L3 VCAM1

Column: Table1.xlsx-Table_S14-Table_S14_CLU_Gene_Expression_Correlation_with_other_FDC_markers
Genes (10): C7 CLU FDCSP ICAM1 LTBR MFGE8 PDPN TNFRSF11A TNFSF13B VCAM1
